Paper: PMC8056754
Source: Rummagene, which extracts columns of genes from supplementary tables. Genes are given as human symbols even where the study used another organism, and not in the table's order.

Column: JEM_20201169_TableS3.xlsx-Sheet1-Table_S3_iVENN_overlap_analysis_of_D20_IL-1_DOWN_GSE12467_MYC_DKO_GSE110018_PU-ER_TCELL_DOWN
Caption: showing enriched upstream regulators of DEGs in IL-1–exposed SLAM cells from A. See also **Table S3**  shows a comparison of DEGs with public data, with overlap between IL-1–downregulated genes and public datasets  Click here for additional data file
Genes (61): MYC SLC19A1 NUCLEOLIN WDR43 FUBP1 POLR3G APRT ADI1 NAT10 AKAP1 SLC7A1 PA2G4 NHP2 TWNK ATIC TIMM9 IPO4 TRUB1 SRSF2 MTHFD1 POLR1B BZW2 QDPR ITM2A GAR1 NOP56 PECR TOMM20 BTBD19 PRMT3 HNRNPA1 NOA1 MACROD1 RCL1 CHCHD10 MIF GCSH R3HCC1 RRP1B TMEM97 DCTD HID1 TFAP4 ACOT6 C1QBP NOLC1 FKBP4 FBL PRDX6 PRDM5 GNL3 DKC1 NOP16 PHGDH GPATCH4 PUS7 CAD TSR1 SMYD2 HSPD1 ATAD3A

Column: JEM_20201169_TableS3.xlsx-Sheet1-Unnamed_1
Genes (27): SOX12 PLD6 KIF21A DHCR24 ICA1 NEDD4 PGR NOC2L PTER PYGM PRXL2A NTPCR GHR MYCN WDR12 YDJC EXPH5 IGF2BP2 TXNRD3 TCF15 EEPD1 AK4 YBX3 SUGCT NFIA BEX1 SLC16A12

Column: JEM_20201169_TableS3.xlsx-Sheet1-Unnamed_2
Genes (276): PWP2 NFIX PHB1 ATG9B DHRS13 ARHGAP23 CIAPIN1 CCDC86 BCL7C YARS2 NSUN2 UTP18 IFRD2 TAPBPL EIF4A1 TBL3 LRRC59 PUS1 ESF1 TPST2 EIF2B3 BYSL NCOR2 CARM1 ZNRD2 IMP3 MRPS10 PRMT7 P2RX1 PITPNM2 KAT2A SIX5 PDE4A KTI12 GET1 TIMCC POP5 IRAK1BP1 RRP9 STIP1 TRMT61A TSR2 PRKAR2A NME1 TMA16 ST6GALNAC4 USP46 NOC4L MTFR1L PPRC1 HNRNPAB JRK FBXO36 GAA USP36 CCT7 LAP3 PDP1 EPHB4 AIMP2 RRP15 GNL1 NIP7 CUX1 SHQ1 CAPN5 NINJ1 NOP2 WDR18 MCRIP2 RUVBL1 DUSP7 GPN1 CDKN1C MRTO4 NOL9 ATP23 HSPBP1 LARP1 PDIA5 FAM185A SHMT1 CAVIN1 RAE1 PPP1R3E AMPD2 POLR1G HGH1 RFTN1 PCGF6 CCT3 TUBB4B POLR1A NOP10 NIFK B3GALT6 KPNB1 DDX21 TBKBP1 HEATR3 ALG3 ACBD6 NOP58 ACACA LPCAT4 NSUN5 REXO2 SLC35G1 APLN BEND3 LAS1L WDR46 ALDH2 BCCIP SLC35E3 DHX29 UTP4 USP10 RSL24D1 HTATSF1 METTL13 PWP1 PADI4 PRMT5 HDGFL3 NTMT1 EIF3D PPP1R14B LYRM4 LZTS2 EIF4G1 COA7 TOX EPRS1 SLC5A6 UBTF WDR75 ALG2 IPO13 NOL6 NR2F6 GRWD1 SLC29A1 AVEN HMGA1 EIF1AX XRCC6 PUSL1 ECSIT DDX56 DHX37 FOSL1 ELP1 NR1D1 SIGMAR1 DDX51 AMD1 TTC27 USP31 GATC THOP1 PSMD3 PRR3 AASDHPPT NOL8 FARSB FKBP1A METTL1 CLPB ZNHIT6 APEX1 GORASP1 YARS1 FTSJ3 MRPS18B TMEM201 RIDA LARP1B DDX31 WDR77 AATF BOP1 RUVBL2 RPS19BP1 RCOR2 DDX18 FDX2 KANK2 LRIG1 ZNRF3 TXNL1 PCSK4 GPS1 TXNDC5 SFXN1 XXYLT1 TELO2 PEX12 PLA2G12A NEFH ITPKA TMEM238 G3BP1 ODC1 UNC119B ITGA9 PSMD12 CLTB TRIM27 BAG2 MDN1 EIF3B CFDP1 PRPF31 HSP90AB1 HSPE1 TMEM41A SLC25A33 MAT2A RRS1 SERBP1 WARS1 CNNM1 EBNA1BP2 UCK2 HSPH1 HSD17B10 MOGS POLR3H EEF1D CNBP GGCT PLXNA3 RPP40 SHMT2 ABCF2 DNMT3B TCOF1 MTAP ANO10 WDR4 UMPS MPHOSPH10 FPGS DPH1 CCT5 EXOSC2 MYBBP1A PHB2 SOD2 SRM SET RSL1D1 MSTO1 AEN ABHD14A PPAN EEF1E1 NOB1 SMYD5 RRP12 CHCHD4 ELAC2 BCAT1 ST6GALNAC6 NUFIP1 BCS1L NCDN CDC37 ST13 TMEM147 GART PRPF19 UBQLN4 MRPL19 CXCL10

Column: JEM_20201169_TableS3.xlsx-Sheet1-Unnamed_3
Genes (208): RPS5 PABPC4 MRPL15 RPS17 RPL13A RPUSD2 RPL27A RPLP0 RPL8 GPT2 POLR1F MGST1 KDSR NIPSNAP1 MBTD1 GLRX3 THRA TRIM47 DIO2 TRPM7 AMER1 LDB1 ARVCF SYDE1 MCOLN2 GJA1 RPS18 IGBP1 ZBTB44 SREK1 RPRD1A CDCA7L TERT RPL10A NCEH1 AKAP8 SMAD4 UQCRH TIMM21 RPS7 RPS10 SNX21 QTRT2 PPIG SMYD3 XPOT RPL35 PSMG2 ARGLU1 DTD1 TP53 MIMS1 RALGPS2 TAF1D SPATS2 RPL6 RAD50 KNSTRN RNF125 PTPN14 IVNS1ABP TADA2A MND1 NIT2 MARS2 DPH6 ZNRF1 RPL4 HNRNPR CPPED1 ETFBKMT EGFL7 JMY RPL13 EEF1B2 HMGN5 LIPT1 SCAI RPLP2 PITRM1 ADK RPS26 SMCO4 NAF1 NEMP1 EIF2A CYP39A1 CNNM3 ALKBH1 SMO GNPTAB MECR ZBED5 MXI1 MRPL9 RPSA ZNF431 TMEM107 GID4 MFNG RCBTB2 DHX30 DNAJC12 PTCH1 CCDC18 NPM1 DNAJC28 NEK1 NAV2 RPL12 FAM199X QTRT1 ACER2 ZKSCAN1 TIMP2 FRAT2 PSTK ATR TFDP2 RTCB ANKRD27 FECH MBLAC2 NAP1L1 GUF1 SNRNP70 METTL8 TTLL4 GLE1 IQCB1 DEAF1 SHPRH RAB11FIP3 CD200 YPEL2 SPO11 OSBPL3 RPS11 NADK2 U2SURP CEP97 RPL41 HADH PARS2 MTERF2 TAF15 L2HGDH TSNAX SLC16A1 ADAT1 ADCY6 TTC3 LYRM9 AHCTF1 PLA2G6 GAS2 PAIP2 IL6R NDRG2 MYO19 SDC1 UBE3D BORA SLC49A4 MAOA PTBP2 EIF3K EIF4B RPS24 ASPM FAAH MICAL3 ENY2 P4HTM MCCC2 RPS14 UTP6 RORA UBFD1 UTP14A IL15RA RPL22 ITSN1 RPL11 RPS3 EIF3E KHK RCC2 UBA52 TARDBP SESN1 MRPS5 GDPD1 KLHL21 EEF2 SSTR2 RPS28 RPS19 DPM3 TRIM65 CD247 SINHCAF EIF3M CEP164 TET1 FABP5 S1PR4 RPL19

Column: JEM_20201169_TableS2.xlsx-Sheet1-Unnamed_28
Caption: leukocyte adhesion, and defense response gene programs among upregulated DEGs (Fig. S1 A and **Table S2**)  provides an analysis of DEGs, with GO categories, IPA upstream regulator categories, and GSEA enrichment analysis of DEGs in SLAM cells from mice treated with or without IL-1β for 20 d  Click here for additional data file
Genes (959): LMTK3 ALDH1A2 IL12A SCGB3A2 NCOR2 CNGA2 XBP1 SGTA AXL GAB1 TNFSF12 AGT PFN1 IL2 DNASE2 CYTL1 NR1I3 TPH2 CTSE IFNLR1 SMAD7 CX3CR1 PLEKHA1 GJA1 C3 HSF1 BACH2 IL1B ARIH2 IL5 BCOR AIF1 BMP6 STAT5B TLR8 MAFG IL7 IL20 FGF2 CDK6 APLN COPS8 CD274 BID SMAD3 CYBB FANCC KEAP1 MIF INS TP63 S100A4 RASGRP4 CDKN1B PSMA2 NCSTN PRL EPHA4 MAPK7 KCNK2 MBTD1 SMARCA4 SMARCB1 JAK3 PAK1 NCOR1 GATA1 SLC4A1 MAP3K1 HSD17B1 ETS1 NCOA2 MVP ZNF140 JMJD6 FTH1 IFNB1 IRF5 TET2 WNT5A ICAM1 SIRT5 RIPK2 LMNB1 ID2 LIPE MAFF F12 CAPNS1 PRAME SOX1 CGA SAA1 ADAMTS12 NCK1 PRR5 EPO IL1RAP LRP4 H3C14 MAF PDCD1 DLL4 IL9 TNFSF14 MSR1 PRKCQ MAX IL1RN CX3CL1 IL18R1 ELAVL1 HLA-A IKBKB CALCA AR IL36G EBI3 HSD11B1 NR4A2 SP4 EEF1A2 IFIT1 PDE4B FOXM1 CNR2 C5 NPPA CXCL10 CYP2C9 HDAC3 MNT CALCOCO1 TFF2 MTPN DICER1 DNAH8 CCND2 EFNA5 CASP8 PIK3R1 TRERF1 MMP2 CAV1 VIP LEPR GPR37L1 CCDC80 BTNL2 MTOR LGALS1 JAK2 FGF8 CSF2 GPR34 IGF1 FOSL1 EGF IL2RA RPLP0 CSF1R NRF1 THBS1 SST IL4 MAPK14 LRAT SUMO1 FOXO1 IL6 CSK GATA3 PPARA TYROBP CIITA F2RL1 MTDH BCL3 CAMP DEPTOR FGF10 SWAP70 MET CREB1 GATA4 PTOV1 ERBB3 NOP58 HIPK1 IMPDH1 TXN ODC1 CTCF SUMO2 FYN NECTIN3 EGR1 MAP2K1 LCK RIGI ATF4 KLF2 GPER1 HRAS ERBB4 PAM KLF13 APBB1 DPP4 APOA4 CITED1 FLI1 HOXD10 SP3 GPD1 HDAC6 DUSP16 HDAC2 EFNA1 MED17 RAMP1 SOCS3 IL27RA TNFRSF1A GLI3 ITGA2 IL27 PRDX1 UBE2I LTF RGS2 SMAD2 INPP5D PSMD6 IL36A MEOX2 FBXO11 INHBA CHGA VAV1 GHRHR SP1 PTPRJ KDR F3 MAPK1 FERMT3 GNAQ TRPC1 F10 RAD21 ITK TREM1 PSMC4 MRTFA TEC PLEKHA2 MPL PAEP SRSF6 EP300 PTEN IL10 F13A1 MAP2K3 ITGAL RELA PPIG TNF PRKDC HMGB1 SLC51B ITGB1 LCP2 P2RX7 FBXL17 COLQ NKX2-1 NBEAL2 MITF GLIS2 INHA IL24 PDGFB NSD2 RORC KLF3 SPI1 TRAF2 ERN1 SRC RUNX1 BDNF MAML1 ITGB2 ORMDL3 PECAM1 CNR1 ESR1 ACKR3 TCF7 RGS10 CSF2RA NFKB1 SQSTM1 NOX4 PDLIM2 PSEN2 DDIT3 MTA1 PTPRU GTF2B EFNA4 VHL NR3C1 CISH PLCG1 TLR7 NRL MAP2K6 SMPX TBX21 EN1 CEBPB CHUK SOX4 PRKCD TADA3 FOXO3 MED15 H4C3 XRCC5 SFTPA1 SOX3 SOCS6 TAS1R2 IRF3 OLR1 NR2E3 HMOX1 WWTR1 CCL2 FGF7 PDX1 FCGR1A BACH1 ZBTB16 RPS19 MVK THBS4 CXCR2 HNF1A CD40 EGR2 PLA2G2D STXBP2 CCL3 PRKACA HIF3A HBB SFN PPP2R5B TLR4 PTGER4 NCOA3 LOXL2 PDE3B F7 ITGA11 APC CFLAR OGA NME1 MTG1 EIF4G2 PLXND1 IKZF1 MARCHF3 KRT17 CXCL2 NFATC2 RUNX2 C6 ADIPOQ NODAL SRY CXCR5 EFNA2 EZH2 IL31 RETN TRIM16 TIA1 CRYAB TLR9 MOG AIM2 GHR EPS15 ADAM17 SASH1 TCHP NOD2 ADORA2B PON1 TAF1 LILRB4 IL17RA PURA SMO CBX2 KLF4 KDM1A FGFR2 CBX5 NR5A2 CYP1B1 CRLF2 HMGA1 SAFB NQO1 MAPK8 RBCK1 HGF CHRNA7 MAPK13 GHSR PLAT TNFRSF9 AKIRIN2 MBD3 KLF1 ZFP36 UHMK1 PMS2 GSK3A CRH UCHL1 SCARB1 IRF2 MAP3K14 HOXA3 CD81 EFNA3 PTHLH ZNF521 HTT TRG POR TRAF3IP2 HOXA1 CCK F2R AHI1 FGF1 WNT7B MAPK12 NLRC4 ESR2 LHX2 BRCA1 NRAS PIM3 ZFPM1 IGF1R ITGA5 SIRT1 CCR5 CBLB YBX3 ATN1 PARP1 TLR3 CCNT1 JUND LEP JAG2 TCF3 TRPV1 ACOX1 JUN MAT2A BRIP1 IL13 RUNX3 PRKCZ KCNJ12 NFE2 PHIP TAC4 ASXL1 PRKG1 BMPR2 AP2M1 DNASE1 TGFBR2 ADCY2 PELI3 ERBB2 IKBKE SLC51A HSPD1 INSIG1 APP IL1R1 MAFK DRD5 ZMPSTE24 CSF1 BTK CARD9 CD163 CD86 IL33 CTSG LGALS9 PTH1R IL15 ALOX15B PPP1R14B FGF19 ADCYAP1 MAPKAPK2 NOTCH1 FOXA1 SLC16A2 IFIH1 FOXA2 OSTM1 ID3 BECN1 PIK3CG CDK20 PIAS1 SMAD4 ALOX15 SLC25A13 CXCL8 VCAM1 IFNG ACTN4 MYB HOXA9 NEK7 NR2C2 UCP1 CCL4 MAPK3 GTPBP4 RARRES2 FABP5 STAT5A KIT SRF RETNLB PNPLA8 ANKRD17 SOD1 IRS1 TIMP2 S100A8 LGALS3 IRAK4 RCE1 TWIST1 CBFB CACNA1A CYLD URGCP SUMO3 CEBPD SH2B3 ATG7 VEGFA SLPI KRT3 DAGLA IRF8 ARRB2 TYK2 TOB2 MARK2 FSHR SOX17 LRRN1 IKBKG APOE PARP9 NRIP1 TGFA STAR NFKB2 RELB CDC73 TAC1 IL1A ZNF496 CD9 IL37 RNF187 CXCR4 NOCT ZKSCAN3 HTR7 NR1D1 THRB SLC5A5 WAS VCAN CTBP1 BIRC5 SOCS1 ZBTB7B ADGRG1 LIF SLC9A3 PRKD1 PRKCE CYB5R4 TCF7L2 CYP19A1 MYD88 PGR TGFBR1 PTGS2 MAP3K7 C9 YY1 HIPK2 BGN GP9 IL3 GPS2 GPSM3 TGFB2 S1PR3 PLP2 CCL19 IL23A B2M HRG CYP1A2 CTLA4 GNA15 RAP1GAP VASP HAVCR1 NOS2 CREM GTF2I GAST S1PR1 CREBBP CD2 IRF1 FCGR2B MED1 TAL1 FBXO31 TSC2 CSHL1 PDPK1 IFNAR1 ALOX12 ICMT CD44 IL12RB2 PLAG1 HOXB4 LUM TF PPP2R2A TRADD TIGIT CCR2 PRKCG CBFA2T3 TP73 PML CNTF ARR3 GNA11 KITLG SLC39A14 BATF RAC1 PES1 PPM1D SREBF1 CXCL5 NR1H3 ACTL6A CR1L MAP3K8 NFYA SRPK1 THPO BTG2 PPBP HOXA7 PTS USF2 LIPG GPX1 STAT1 CCL3L3 CLEC11A FES STAT6 TRPV4 TFCP2L1 CORT WDTC1 DCN S100A9 TLR2 CDH1 EGFR ZBTB20 NFKBIB EDN1 THBD PHB1 SAMSN1 TFRC SAV1 UGT2B4 GNRH1 VIPAS39 ABCG1 TGM2 HBP1 SIN3A PPARD AFF1 FPR2 TSLP NRG1 GPC1 IL31RA ITGAM LPL ZBTB32 AKT1 IL13RA2 ATP8A2 SMC3 GNAI2 CSF3R TNFSF13B MYC NR5A1 CSF3 TGFB1 SOCS2 FOXO4 OSM CEBPA ASXL2 PPP1R3A NFATC1 PTX3 UCN DIRAS3 ARHGEF1 PRKCI SATB1 BRD4 PIK3C2A IGFBP3 CTSB AHR PRR13 KRAS RNMT GRN PRDM1 NR4A1 CD14 MECP2 SYVN1 TGIF1 RHO NFIB CTNNB1 NKX2-8 CCN2 STAT4 GATA2 CXCL12 CD40LG ADM HPGDS COL18A1 ANXA1 KLF6 ROCK1 HSP90B1 FN1 ZNF217 ZFHX3 CYP1A1 PTGES3 IL10RA ALK DUSP14 KNG1 PLAC1 IFNA2 MYT1 NR1H2 AHNAK IFNA17 NR4A3 USF1 RUVBL2 TRIM24 MMP9 ADAM8 LY9 KDM6B IRF4 GLI1 F2 CCL11 RAC2 MRTFB STK11 IL21 SYK ATF1 FOXP3 IL36B IL17A OPN4 IL6R PPIF RXRA LMNA FHL2 IHH TPM3 PTPRC FAS JUNB IL11 STK40 SERPINB5 NFKBIA MB TIRAP HDAC1 GATA5 NKX2-3 DDX17 RASSF1 PDGFC PTGDR2 DLX4 HNF1B AZU1 EPAS1 IFNGR1 GATA6 CD1D IQGAP1 CCL21 BCL6 CLOCK PUS1 TCIRG1 MAP2K2 SCGB1A1 CD28 BRD2 C7 STXBP1 PPP2CA LDLR HOXA10 NDFIP1 P2RY2 PTK2 RORA DYSF FGF9 ASCL1 MAPK9 CCN1 REL MAT2B NRG2 CD38 CDKN2A ANGPT1 ZNF287 PTPN6 HBEGF MXD1 JAG1 WNT3A PPARG THRA NEUROG1 PPM1B GRP CIP2A TRPA1 IFI16 SRD5A1 SHH CHD4 RAF1 ZMYND10 ANGPT2 WT1 PIK3CA CCL5 IL18 E2F3 PPARGC1A BCL2 NAA10 HIF1A GLI2 FOS C5AR1 CLEC7A PTPN11 EIF4E STING1 DCAF1 TICAM2 TP53 OLFM4 NGF TNFSF11 IL25 DOCK8 PPIA BRAF STAT3 ZNF202 NFE2L2 FLT1 SCIN TXNIP ELF1 LECT2 LHCGR CEBPE MYCN IL12B SP100 TICAM1 PROK2 FOXN2 ARHGAP21 PLG
